Gene lists read by software from the paper's tables and supplementary files (Rummagene). Names were converted to human gene symbols, whatever the organism studied; row order is not kept.

Genes (48): ABCC8, AGPAT2, AIRE, ALMS1, APPL1, BDNF, BLK, BSCL2, CEL, CEP290, CFTR, CHN2, EIF2AK3, FOXP3, GCK, GLIS3, GLUD1, HADH, HNF1A, HNF1B, HNF4A, INS, INSR, KCNJ11, KLF11, LEP, LEPR, MAPK8IP1, MC3R, MC4R, MCHR1, NEUROD1, NEUROD4, NTRK2, PAX4, PCSK1, PDX1, POMC, PPARG, PPP1R3A, PRSS1, SIM1, SLC40A1, TBC1D4, TGM2, TRIM37, WFS1, ZMPSTE24
Column: mjad040.nxml-Table_1-Gene

Genes (30): AGPAT2, AKT2, ARL6, BBS1, BBS10, BBS12, BBS2, BBS4, BBS5, BBS7, BBS9, BDNF, BSCL2, CAV1, CEP290, CNBP, DMPK, LEP, LEPR, LMNA, MC3R, MC4R, MCHR1, MKKS, MKS1, NTRK2, PPARG, TRIM32, TTC8, ZMPSTE24
Column: mjad040_supplemental_file.pdf-2-Gene

Genes (28): ABCC8, APPL1, BLK, CEL, FOXA2, FOXP3, GCK, GLIS3, HNF1A, HNF1B, HNF4A, INS, INSR, ISL1, KCNJ11, KLF11, MAPK8IP1, NEUROD1, NEUROD4, PAX4, PAX6, PCSK1, PDX1, PLAGL1, POMC, PTF1A, SIM1, TGM2
Column: mjad040_supplemental_file.pdf-3-Gene

Genes (25): AIRE, ALMS1, CFTR, CHN2, CP, CTRC, EIF2AK3, FXN, GLUD1, HADH, HAMP, HFE, HJV, HTT, PPP1R3A, PRSS1, PRSS2, SLC19A2, SLC40A1, SPINK1, TBC1D4, TFR2, TRIM37, WFS1, WRN
Column: mjad040_supplemental_file.pdf-4-Gene

Paper: PMC10847719
